Source: Rummagene, which extracts columns of genes from supplementary tables. Genes are given as human symbols even where the study used another organism, and not in the table's order.

Genes (12): FGF7, KITLG, IFNA1, TNF, EPO, IL2, CCL2, IL10, IL17A, HGF, IL6, IL1B
Column: SCI2019-1609876.nxml--Unnamed_0
Caption: MSC markers CD29, CD44, and CD90, and very few expressed CD14, CD34, or CD45 (**Table 2**)  Flow cytometric analysis of cell surface markersCD29CD44CD90CD34CD14CD45

Paper: PMC6886319
